Paper: PMC9054707 (part 3 of 3)
Source: Rummagene, which extracts columns of genes from supplementary tables. Genes are given as human symbols even where the study used another organism, and not in the table's order.

Column: mmc3.xlsx-Sheet1-Unnamed_75
Caption: Multimedia component 3
Genes (103): ABCB4 ADM ARG2 ARPC4 BLK C6orf62 C9orf72 CCR6 CD1C CDC42 CDKN1A CLC CLEC1B CLEC2D CMTM5 COL4A3 CSRNP1 CTSL CTSZ DEFA4 EPSTI1 FAM20A FCER1A FCER2 FCGR1A FCRL2 FCRL3 FCRLA FNDC3B FRMD3 FXYD6 GATM GMPR H1-0 H1-2 H2AC18 H2BC21 H4C8 HELZ2 HERC5 HERC6 HLA-DQA1 HRH4 IFI27 IFI35 IFI44 IFI44L IFI6 IFIT3 IL7 ISG15 KLF8 KLRB1 LAMP3 LCN2 LDLR LGALS3BP LY6E MARCO MASTL MEF2C MS4A1 MS4A4A MT1E MT1X MX1 MX2 MYBL1 NAPEPLD NEXN NT5E OAS1 OAS2 OAS3 OASL PAPSS2 PHLDA2 PLK4 PLSCR1 PPIF PTCH1 PTEN PTGDR PTGDR2 PTX3 RALGPS2 RASGEF1B RNASE2 RSAD2 RTN1 SERPING1 SLC30A1 SOX18 SPATS2L SRP68 TRAF3IP3 TRIB1 USP18 USP53 XAF1 XK ZCCHC2 ZRANB3

Column: mmc3.xlsx-Sheet1-Unnamed_79
Caption: Multimedia component 3
Genes (591): AAMDC ABL1 ACLY ACTG1 ACYP2 ADAR AGO4 AGRN AIM2 AKAP13 AKR7A2 AKT1 ANGEL1 ANGPTL6 ANXA7 APBA2 APEX1 API5 APOBEC3C ARFRP1 ARHGAP8 ARHGDIA ARIH2 ARPC4 ARPC5L ASB7 ASH2L ASL ATG12 ATP2A2 ATP5F1E ATP5MG ATP5MJ ATP6AP2 ATXN10 B4GALT1 BAG5 BAZ1A BBOF1 BCAS3 BCAT2 BNIP3L BPGM BPTF BRD2 BST2 BTF3 BTG2 BTN2A1 BTNL3 C19orf53 C1GALT1 CALR CASP2 CASP9 CCL4 CCNG1 CCNG2 CD1C CD44 CD81 CDC27 CDK11B CDKN1B CELF2 CEP104 CEP350 CES1 CES2 CFLAR CHD8 CHMP1A CHMP5 CHORDC1 CHRNB3 CHST12 CIAO1 CIITA CISD1 CKAP2 CKS2 CLDN10 CLN5 CMTR1 CNOT7 CNP COL11A2 COX4I1 COX7A2L COX8A CREB1 CS CSDE1 CSNK2B CTBP2 CTNNA1 CTNNB1 CTSC CTSK CXXC1 CYBB CYTIP DAP3 DAZAP2 DBI DCTN1 DDB2 DDT DDX24 DDX3X DDX5 DDX6 DHX29 DIMT1 DNAH9 DNASE2 DNM1L DOCK2 DPP4 DSTN E2F3 EBAG9 EEF1A1 EEF1B2 EEF1G EEF2 EIF1 EIF2AK2 EIF2S1 EIF2S3 EIF3A EIF3D EIF3E EIF3F EIF3H EIF3L EIF4B EIF4G1 EIF5A ELAC2 ELK1 EPB41 EPM2A ERGIC3 ESF1 ETHE1 ETNK1 EXOSC9 F7 FECH FHL1 FNBP1 FUT2 FXR1 FXYD2 FYB1 GAK GALNT12 GBF1 GBP1 GCH1 GDF9 GDI2 GHITM GID8 GLG1 GLRX2 GLUD1 GMFG GMIP GMNN GNA12 GPAA1 GPATCH8 GPR183 GSE1 GSPT1 GYPC HADHA HBS1L HDGFL3 HERC5 HLA-DMA HLA-DRA HLA-E HLA-F HMGA1 HMGN3 HNRNPA0 HNRNPA1 HNRNPAB HPS5 HSD17B11 ICAM2 ICAM3 ID2 IDE IDH2 IDH3A IFI16 IFI27 IFI35 IFI44 IFI44L IFI6 IFIH1 IFIT1 IFIT2 IFIT3 IFITM1 IFITM3 IFNAR2 IGL IGSF3 IL13RA1 IL6 ILF3 IPO5 IPO9 IRF2 IRF3 IRF7 ISG15 ISG20 ITCH ITGA6 ITGAE JAK3 KCNAB2 KCNN4 KDM5A KHSRP KIF2A KIF3B KLF6 KLRD1 KMT2A KPNA1 KPNA6 KRT1 KRT86 LGALS3BP LGALS9 LGTN LMO4 LONP1 LRRN4 LTA4H LY6E LYRM4 MAL MAP3K12 MAP3K4 MAP3K5 MARK2 MAU2 MCM3AP MED1 MED15 METTL9 MICB MIS18A MKI67 MLEC MMP14 MOSPD1 MPC1 MR1 MRPL19 MRPS14 MRPS18B MTCP1 MTDH MTF2 MTHFD2 MTO1 MTX1 MUC3B MX1 MX2 MXI1 MYL5 N4BP1 NAA15 NACA NAP1L1 NCOA3 NCOA6 NDUFA10 NDUFB3 NEBL NEDD4 NELL2 NFYC NKG7 NMI NNT NOCT NONO NPLOC4 NQO1 NR3C1 NR4A2 NSA2 NUDT4 NUP62 NUTF2 OAS1 OAS2 OAS3 OASL OGDH OR2C1 OSBPL8 PABPC1 PABPC3 PABPC4 PAFAH1B1 PAK2 PALM2AKAP2 PARL PCSK5 PCTP PDE4B PDXK PFDN5 PFKP PGRMC2 PHACTR2 PHF11 PHF3 PHKB PIAS1 PIGL PIP5K1B PITPNC1 PLEKHA2 PLPBP PLSCR1 PLSCR3 PMPCA PNN POGLUT1 POM121 PPAT PPIG PPP1CB PPP2R2A PPP2R5A PPP2R5E PRDX1 PRF1 PRKAR1A PRKCA PRMT2 PRPF31 PRPF40A PRRC2A PRRC2C PSMA1 PSMA6 PSMB9 PSMC2 PSMC3IP PSMD11 PSMD3 PSME2 PTDSS1 PTEN PURA PWP1 RAB11B RAB14 RAB29 RAB2A RABGAP1 RABGEF1 RACK1 RBM25 RBX1 REC8 RFPL3 RGS3 RNF5 RNF8 RO60 RPL10 RPL10A RPL10L RPL11 RPL12 RPL13 RPL13A RPL14 RPL15 RPL17 RPL18 RPL18A RPL19 RPL22 RPL24 RPL27 RPL27A RPL28 RPL29 RPL3 RPL30 RPL31 RPL32 RPL34 RPL35A RPL36A RPL4 RPL5 RPL6 RPL7 RPL7A RPL8 RPL9 RPLP0 RPLP1 RPS10 RPS11 RPS13 RPS14 RPS15A RPS16 RPS19 RPS2 RPS20 RPS21 RPS23 RPS25 RPS27 RPS27A RPS3A RPS4X RPS5 RPS6 RPS6KB2 RPS7 RPS9 RRAGB RRAGC RRBP1 RRP7A RSAD2 RSL24D1 RTN3 RUBCN SART3 SASH3 SBNO1 SC5D SCAF11 SCAMP1 SCCPDH SDF2L1 SERBP1 SERPINE2 SERPING1 SET SIGLEC7 SLC11A2 SLC12A6 SLC12A9 SLC19A2 SLC20A1 SLC25A11 SLC25A3 SLC25A5 SLC25A6 SLC26A2 SLC2A1 SLIRP SMARCA2 SMARCA4 SMARCD1 SMC3 SMG1 SMG5 SMG7 SMU1 SNRPB SNTB2 SNW1 SON SORL1 SP100 SP110 SPATS2L SPINT2 SQLE SRP72 SRRM2 SRSF10 SRSF4 SRSF5 SRSF6 SRSF8 SSB SSR1 SSR3 ST13 STAT1 STK4 STX16 SUZ12 SYK SYNCRIP SYPL1 SYT1 SZT2 TAP1 TBK1 TBL1XR1 TCF4 TCF7L2 TCN2 TDG TDRKH TFEB THOC2 TIAL1 TICAM1 TIMM17B TLN1 TMED2 TMEM260 TMX4 TNFSF10 TOMM20 TOMM34 TOMM40 TOMM7 TOP1 TPCN1 TPR TPT1 TRAFD1 TRAK2 TRAM2 TREX1 TRIM10 TRIM14 TRIM22 TRIM26 TRIM38 TTC3 TUBG1 U2AF2 UBA52 UBAP2L UBE2B UBE2L6 UBE2S UBL3 UBQLN4 UBXN4 UQCR10 USP1 USP10 USP11 USP12 USP18 UXS1 UXT VAMP7 VEGFB VEZF1 WAS WASHC4 WFDC2 WHR1 WSB1 XAF1 XRCC5 YBX3 YWHAE YY1 ZBP1 ZER1 ZFR ZHX3 ZMAT3 ZMYM5 ZNF154 ZNF264 ZNF277 ZNF91 ZXDA

Column: mmc3.xlsx-Sheet1-Unnamed_82
Caption: Multimedia component 3
Genes (1374): AAMDC ABCA1 ABCC5 ABCD1 ABHD5 ABI3 ABLIM1 ABTB1 ACLY ACOT9 ACOX1 ACP2 ACSL3 ACSL5 ACTA2 ACTB ADA2 ADAM19 ADAP2 ADAR ADCY4 ADCY7 ADGRE3 ADM ADPRH ADPRS AFF1 AGAP4 AGAP6 AGPAT3 AGPS AHCTF1 AIM2 AKAP7 AKIRIN2 AKR1A1 AKR1B1 AKT1 ALDOC ALKBH7 ALPK1 ALPL ALPP ANAPC16 ANKFY1 ANKMY2 ANKRD22 ANKRD36B ANPEP ANXA2 ANXA5 AP5M1 APEX1 APEX2 APMAP APOBEC3F APOBEC3G APOBR APOL2 APOL3 APOL6 APPL2 APRT AQP9 ARAP1 ARAP2 ARAP3 ARF5 ARHGAP17 ARHGAP19 ARHGAP25 ARHGEF11 ARHGEF3 ARIH2 ARK2N ARL5B ARL8B ARMCX3 ARRB1 ARSD ASCL2 ASF1B ASGR2 ASH2L ASPHD2 ASPRV1 ATF3 ATF5 ATG3 ATL3 ATOX1 ATP1B3 ATP6V0B ATP6V0E1 ATP6V0E2 ATP6V1A ATP6V1H ATP8B2 ATP8B4 ATXN1 AVL9 AXL AZI2 B2M B4GALT1 B4GALT4 B4GALT5 B9D2 BAK1 BANP BARD1 BATF2 BAZ1A BBS7 BCAS2 BCL11B BHLHE40 BICD2 BIN1 BIRC2 BLVRA BMPR2 BRD7 BRI3 BRICD5 BRSK1 BST2 BTK BTN2A1 BTN3A1 BTN3A3 C12orf57 C12orf76 C19orf53 C1GALT1 C1GALT1C1 C1QB C1orf162 C2 C21orf58 C3AR1 C3orf38 C4orf33 C6orf47 C6orf89 C9orf72 CA4 CABIN1 CACNA1E CALM2 CALML4 CAMK1D CAMK2G CAMLG CAPN2 CAPS2 CARD16 CARHSP1 CASP1 CASP4 CASP5 CASP7 CASZ1 CBR1 CBX1 CBX7 CCDC97 CCL2 CCNB1IP1 CCND3 CCNJL CCNY CCRL2 CD14 CD1D CD27 CD274 CD2AP CD2BP2 CD300A CD300C CD302 CD36 CD38 CD40 CD53 CD68 CD7 CD74 CD83 CD86 CD96 CDC123 CDK13 CDK19 CDK2 CDKN1A CDKN1C CDS2 CEACAM1 CEP15 CEPT1 CERK CERS2 CES1 CETN2 CGAS CHD2 CHMP5 CHRNB1 CIMAP1B CIRSR CLDN14 CLDN23 CLEC1A CLEC1B CLEC2B CLEC7A CLIC1 CLMB CMAS CMC2 CMPK2 CMTM2 CMTR1 CNDP2 CNIH4 CNNM3 CNOT4 CNTRL COPS3 COPZ1 COQ10A COQ8A COX19 COX4I1 CPD CPEB3 CPPED1 CPT1B CREB3L2 CREG1 CRIP2 CSF1R CSK CSRNP1 CST3 CSTF3 CTNNA1 CTSC CTSL CUL1 CWF19L2 CX3CR1 CXCL10 CXCR3 CYB561D1 CYB5R1 CYBB CYBRD1 CYFIP2 CYP27A1 CYREN CYSLTR1 DAPK2 DBP DBR1 DCAF10 DCLRE1C DCTN6 DDAH2 DDB2 DDIAS DDX52 DDX60 DDX60L DECR1 DEF8 DEGS1 DENND1A DENR DERA DEXI DGAT2 DGCR6 DGKA DHRS7 DHRS9 DHX36 DHX58 DIAPH2 DIP2B DIPK2A DNAJA1 DOCK8 DOP1B DPEP2 DPEP3 DPM3 DPYSL2 DRAM1 DRAM2 DRAP1 DRG1 DTNBP1 DTX3L DUSP3 DUSP5 DUSP6 DYNC1I2 DYNLT1 DYRK2 EDEM2 EDF1 EEF1A1 EEF1B2 EEF1D EEF1G EEF2 EEIG1 EFCAB11 EFHC2 EFR3A EGLN2 EHD4 EIF2AK1 EIF2AK2 EIF2D EIF3F EIF3H EIF3K EIF3L EIF4B EIF4E3 ELF1 ELF4 ELMO2 EMC7 EMP3 ENKD1 EPB41L3 EPS15 EPSTI1 ERF ERGIC1 ERGIC3 ERP27 ERP29 ESYT1 ESYT2 ETNK1 ETV6 ETV7 EVI2A EVI2B EVI5 EXO5 EXOC1 EXOC2 EXOSC3 FAM107B FAM111A FAM174A FAM216A FAM241A FAM3A FAM53C FAM8A1 FANCL FBL FBXL5 FBXO28 FBXO6 FCAR FCER1G FCGR1A FCGR2B FCHO1 FCMR FCN1 FEZ2 FFAR2 FGD2 FGL2 FGR FHIP2A FIBP FKBP15 FNDC3B FNIP1 FOXC1 FOXO1 FOXO3 FPR2 FRMD3 FRMD8 FSCN1 FTL FUCA1 FUCA2 FUT4 FUZ FXYD6 FYB1 FZD2 GABARAPL1 GADD45B GALK2 GALM GART GAS6 GBA1 GBP1 GBP2 GBP4 GBP5 GCH1 GCNT1 GGCT GGPS1 GID8 GIMAP4 GIMAP8 GLE1 GLIPR1 GLIPR2 GLRX GLS GMCL1 GMNN GNA15 GNG5 GNG7 GNGT2 GNS GORASP1 GOSR2 GPBAR1 GPBP1 GPD2 GPR141 GPR183 GPR84 GPX4 GRAP GRIPAP1 GRN GSDMB GSDMD GSTK1 GSTO1 GTF2E1 GTF2IRD2B GYG1 H1-0 H1-10 H2AC18 H2AC19 H2AC20 H2AC21 H2AJ H2BC21 H3-5 H4C14 H4C15 H4C8 HACD4 HAL HAUS2 HAVCR2 HEATR5B HEG1 HELZ2 HERC5 HERC6 HES4 HESX1 HEXB HFE HIBCH HIF1A HINT3 HK1 HK3 HLA-A HLA-B HLA-DOA HLA-DPA1 HLA-E HLA-F HMGCS1 HMOX1 HNRNPA2B1 HOPX HPS3 HPS5 HPSE HSCB HSH2D HSP90AA1 HSPA6 HSPBAP1 HTATIP2 ICA1L ICAM2 ICAM3 ID3 IDH1 IDS IER2 IER5 IFI16 IFI27 IFI30 IFI35 IFI44 IFI44L IFI6 IFIH1 IFIT1 IFIT2 IFIT3 IFIT5 IFITM1 IFITM2 IFITM3 IFNGR2 IGF2BP3 IKBIP IL10RB IL15 IL18R1 IL18RAP IL1B IL1R2 IL1RN IL25 IL4I1 IMPA2 IMPDH1 IMPDH2 INTS12 INTS15 IRAG1 IRF1 IRF2 IRF7 IRF9 IRS2 ISCU ISG15 ISG20 ITFG1 ITGA5 ITGAE ITM2A ITM2B ITPRIP IWS1 JADE1 JADE2 JAK2 JMJD7-PLA2G4B JOSD2 JUP KARS1 KAT8 KBTBD7 KCNMB1 KCTD14 KDM4B KIAA0040 KIAA0319L KIAA1958 KIF22 KIF5B KLF4 KLF6 KLHDC2 KLHDC8B KLHL22 KLHL24 KLHL6 KLRB1 KMO KPNA1 KPNA4 KPNB1 KRT10 KYNU LACTB LAG3 LAMP2 LAMP3 LAMTOR4 LAP3 LARP7 LCP1 LDHB LDLR LGALS3BP LGALS8 LGALS9 LGALS9B LHFPL2 LILRA1 LILRA5 LILRA6 LILRB1 LILRB2 LILRB4 LIME1 LIMK2 LLPH LMAN2 LMNB1 LMO2 LNPEP LPAR6 LRRC14 LRRC37B LRRCC1 LTB LY6E LY9 LYN LYPLAL1 LYRM1 LYRM7 LYSMD2 M6PR MAD2L1BP MAEA MAFB MAGED2 MAL MAP1LC3A MAP2K4 MAP4K1 MAP7 MAPK1 MAPK14 MAPK3 MAPK8IP3 MAPRE1 MARCKS MARCKSL1 MARCO MAST3 MASTL MATK MCL1 MCM4 MCTP1 MDK MED24 MED25 MED28 MEF2A MEF2D MEFV MERTK METTL4 MFAP1 MFGE8 MFNG MGAT1 MIA3 MICB MICOS13 MID1IP1 MIER1 MILR1 MKNK2 MLF2 MLKL MMADHC MME MNDA MOAP1 MOB1A MOB3C MORC3 MOV10 MPC2 MPPE1 MR1 MRPL17 MRPL44 MRPS30 MRPS34 MRPS6 MS4A14 MS4A4A MS4A6A MS4A7 MSL3 MT1A MT1E MT1F MT1G MTF1 MTHFD2 MTMR11 MTMR4 MTSS1 MTURN MVB12B MX1 MX2 MXD1 MXD4 MYD88 MYG1 MYL12A MYLIP MYO18A MYOF N4BP2L1 N4BP2L2 NAA10 NABP1 NACA NADK NAGA NAGK NAIP NAPA NARF NBN NCF1 NCKAP1L NCOA7 NDC80 NDE1 NDN NDRG3 NDUFA2 NDUFA9 NECAB2 NELL2 NEXN NFE2L1 NFIL3 NFKBIE NFU1 NFYA NHLRC3 NKIRAS2 NLRC4 NLRC5 NLRP12 NLRP3 NLRX1 NME3 NOAZFP NOD1 NOD2 NOP53 NPC2 NPEPPS NPL NQO2 NR1H3 NR4A2 NRAS NRIP1 NRROS NSF NSG1 NSMCE1 NSUN3 NSUN7 NT5C3A NTNG2 NUB1 NUBPL NUCB1 NUDT16L1 NUDT5 NUP205 NUP98 OAS1 OAS2 OAS3 OASL OAZ2 OCIAD2 OGFR ORM1 OSBPL5 OSBPL9 OSCAR OTOF OXA1L OXLD1 P2RX4 P2RX7 P2RY12 P2RY2 P2RY6 P4HTM PABPC1 PABPC3 PABPC4 PACC1 PAG1 PAM16 PANK2 PANX2 PARP10 PARP11 PARP12 PARP14 PARP3 PARP9 PASK PATL1 PBX2 PBX4 PCBP2 PCDHB9 PCGF5 PCK2 PCMT1 PDLIM5 PEBP1 PEPD PFKFB3 PFKP PGLYRP1 PHACTR2 PHB2 PHF11 PHF13 PHF21A PHF3 PHOSPHO1 PHTF1 PI3 PI4K2B PIGX PIK3AP1 PIK3IP1 PIK3R1 PINK1 PIP4K2C PITPNC1 PKM PLA2G2D PLAAT4 PLAC8 PLAGL2 PLEK PLEKHG3 PLEKHO1 PLEKHO2 PLIN2 PLPBP PLPPR2 PLSCR1 PLXDC2 PLXNB2 PMAIP1 PML PNPT1 POLB POLR1E POMP POTEF PPIA PPM1F PPM1K PPOX PPP1R11 PPP1R3D PPP2R2B PPP3CA PRDX1 PRDX5 PRKAG2 PRKCD PRKCZ PROSER1 PRR13 PSAP PSEN2 PSMA3 PSMA4 PSMA5 PSMA6 PSMB10 PSMB2 PSMB8 PSMB9 PSMC2 PSME1 PSME2 PSTPIP2 PTAFR PTOV1 PTP4A1 PTP4A3 PTPN2 PTPRE PTPRO PTTG1IP PUS1 PYGL QKI RAB10 RAB20 RAB24 RAB29 RAB2A RAB31 RAB3GAP1 RAB40C RAB5B RAB8A RAB8B RABGAP1L RABGGTA RAC2 RAD51 RAF1 RALB RALBP1 RAPGEF2 RAPGEF6 RASGRP3 RB1 RBBP8 RBCK1 RBM43 RBM45 RBPJ RCBTB2 RCN1 RDH14 REC8 RELL1 REPS2 RETREG2 REX1BD RFLNB RFX2 RFX5 RGL1 RGS12 RHBDD1 RHBDF2 RHEB RHOT1 RIGI RIN2 RIPK2 RIPK3 RMDN3 RNASE2 RNASEL RNF103 RNF114 RNF135 RNF149 RNF20 RNF213 RNF216 RNF31 RNF44 RNFT1 RNH1 RP2 RPA1 RPA2 RPE RPF1 RPL10A RPL12 RPL13 RPL13A RPL14 RPL15 RPL17 RPL18 RPL18A RPL19 RPL22 RPL23 RPL23A RPL24 RPL27 RPL27A RPL3 RPL32 RPL35 RPL35A RPL36 RPL38 RPL4 RPL5 RPL6 RPL7A RPLP0 RPLP1 RPS10 RPS11 RPS13 RPS14 RPS16 RPS18 RPS19 RPS2 RPS20 RPS23 RPS25 RPS27 RPS27A RPS28 RPS29 RPS3 RPS4X RPS5 RPS6 RPS6KA5 RPS6KC1 RPS8 RPS9 RPSA RRAS RSAD2 RSPH9 RTCA RTCB RTN3 RTP4 RUBCN RUBCNL RUFY3 S1PR4 SAMD4A SAMD9 SAMD9L SAMHD1 SASH3 SAT1 SAT2 SBF2 SCAF11 SCAND1 SCAP SCAPER SCARB2 SCIMP SCO2 SCPEP1 SDSL SEC14L1 SEC62 SELL SENP2 SERPINA1 SERPINB1 SERPING1 SERTAD1 SERTAD2 SESTD1 SFT2D1 SFT2D2 SGK1 SH2B3 SH3GLB1 SHFL SHISA5 SHMT2 SHTN1 SIAH1 SIGLEC1 SIGLEC14 SIGLEC16 SIGLEC5 SIL1 SIPA1L2 SIRT5 SIVA1 SKAP1 SLA SLC16A3 SLC20A1 SLC22A15 SLC22A4 SLC24A4 SLC25A24 SLC25A25 SLC25A28 SLC25A6 SLC26A8 SLC27A3 SLC2A6 SLC30A1 SLC31A2 SLC35B3 SLC35E1 SLC35E2B SLC37A1 SLC38A1 SLC39A11 SLC3A2 SLC43A3 SLC6A12 SLC7A7 SLC9A9 SLC9D1 SLFN11 SLFN12 SLITRK4 SMARCAL1 SMCHD1 SMCO4 SMIM14 SMS SNAPC1 SNRPB2 SNRPD3 SNRPN SNTB1 SNURF SNX19 SNX2 SNX20 SORL1 SORT1 SP100 SP110 SP140 SP140L SPAG9 SPATS2L SPG11 SPG21 SPI1 SPOCK2 SPPL2A SPSB3 SPTLC2 SQLE SQOR SRBD1 SRC SRF SRPK2 SRSF8 SSB SSBP2 SSR2 ST3GAL5 ST6GALNAC2 STAP1 STAT1 STAT2 STAT5B STK3 STMN3 STOM STRIP2 STX11 STX3 STYXL1 SULF2 SUMO3 SURF4 SUSD1 SZRD1 TACC3 TAF1B TAF5 TAGLN TANK TAP1 TAP2 TAPBP TARDBP TARS1 TATDN3 TBC1D14 TBK1 TBL1X TCERG1 TCF7L2 TCN1 TCN2 TDRD7 TENT5A TFG TFIP11 TGM3 THOC7 TICAM1 TICAM2 TIFA TIGAR TIMELESS TIMM10 TIMM17B TIMM23 TIPRL TJP2 TLE4 TLR4 TLR7 TM6SF1 TM9SF4 TMCO1 TMED3 TMEM123 TMEM134 TMEM140 TMEM156 TMEM167A TMEM216 TMEM255A TMEM268 TMEM51 TMEM60 TMEM62 TMEM71 TMEM91 TMPO TMSB10 TMUB2 TMX1 TMX2 TMX4 TNFAIP3 TNFAIP6 TNFRSF1B TNFSF10 TNFSF13 TNFSF13B TNFSF14 TNK2 TNPO2 TNS3 TOMM40L TOP1 TOR1A TOR1AIP1 TOR1B TOR3A TP53INP1 TP53INP2 TPMT TPP1 TPRG1L TRABD2A TRAF5 TRAFD1 TRANK1 TRAPPC1 TRAPPC6A TRIM21 TRIM22 TRIM25 TRIM26 TRIM38 TRIM5 TRIM56 TRIM6 TRIM66 TRIM68 TRIM69 TRIP4 TRIP6 TRMT1L TRO TRPT1 TSPAN18 TSPO TSSC4 TST TSTD1 TTC21A TTYH2 TTYH3 TUBA1B TUBA4A TUFT1 TVP23B TXNDC12 TXNIP TYMP TYROBP UBA3 UBA52 UBA7 UBE2A UBE2D3 UBE2E1 UBE2G1 UBE2K UBE2L6 UBE4B UBFD1 UBIAD1 UBP1 UBQLNL UCHL3 UGP2 ULK1 UNC93B1 UPF3B UPRT USP18 USP25 USP3 USP42 USP49 USPL1 UTP14C UTRN UVRAG UXT VAMP5 VCPIP1 VHL VMA12 VPS37C VRK2 WARS1 WAS WDFY1 WDR13 WDR54 WDR74 WDR83OS WIPI2 WLS WSB1 XAF1 XPO1 XRN1 YIPF1 YWHAE YWHAZ ZBP1 ZBTB21 ZBTB33 ZBTB34 ZC3HAV1 ZFAND2B ZFAND5 ZFP36 ZFYVE26 ZNF189 ZNF200 ZNF207 ZNF223 ZNF281 ZNF350 ZNF358 ZNF385A ZNF395 ZNF398 ZNF410 ZNF438 ZNF564 ZNF684 ZNF746 ZNF91 ZNFX1 ZNG1E ZPR1 ZUP1 ZYG11B

Column: mmc3.xlsx-Sheet1-Unnamed_90; mmc3.xlsx-Sheet1-Unnamed_115; mmc3.xlsx-Sheet1-Unnamed_127
Caption: Multimedia component 3
Genes (179): ACTA2 ADAR AIM2 ANAPC1 APOL6 ATRX BATF3 BIRC3 BST2 BTN3A1 C1QA CAPZA1 CARD16 CASP1 CCBE1 CCL8 CCZ1 CEACAM1 CFAP74 CHMP5 COG3 COPS2 CPT1B CSNK1G2 CXCL10 DHRS9 DHX58 DRAP1 DYNLT1 EIF2AK2 EPSTI1 ERGIC1 ETV7 FBXO6 FLI1 FRA10AC1 GADD45B GALM GBP1 GBP2 GBP3 GBP4 GBP5 GBP6 GSDMB GSG1L GSKIP GTF2H1 HECA HELZ2 HERC5 HERC6 HES4 HEXD HMGB1 HSH2D IFI16 IFI35 IFI44 IFI44L IFIH1 IFIT1 IFIT2 IFIT3 IFIT5 IFITM1 IFITM3 IKBKB INKA1 IRF7 IRF9 ISG15 ISG20 LAMP3 LAP3 LGALS3BP LGALS9 LHFPL2 LMBRD1 LY6E MBNL3 MOV10 MT1A MT2A MX1 NBN NBPF1 NCOA7 NIPBL NMI NR2C2 NT5C3A NTNG2 NUB1 NUS1 OAS1 OAS2 OAS3 OASL OMA1 OSTC OTOF PAK2 PARP10 PARP12 PARP14 PARP9 PHF11 PICALM PLIN5 PLSCR1 PML POGZ PPP2CB PSMB9 PTGES3 RAB6A RANBP9 RBCK1 REC8 RHBDF2 RHOT1 RIGI RIOX2 RNF213 RPL10A RPS28 RSAD2 RTP4 SAMD9 SAMD9L SCO2 SEPTIN4 SEPTIN7 SERPING1 SLC25A20 SNRNP35 SOCS1 SP100 SP110 SP140 SPATA13 SPATS2L STAT1 STAT2 SYAP1 TAF9 TANK TAP1 TAP2 TCN2 TDRD7 TNFAIP6 TNFSF10 TNFSF14 TPP2 TRAFD1 TRANK1 TRIM14 TRIM21 TRIM22 TRIM25 TRIM38 TRIM5 TRIM56 TRIM6 TRMT1L TUBD1 UBE2L6 UNC93B1 WARS1 WWOX XAF1 YY1 ZBP1 ZC3HAV1 ZNF557 ZNF684 ZNFX1

Column: mmc3.xlsx-Sheet1-Unnamed_97
Caption: Multimedia component 3
Genes (742): AAMDC ABCC5 ABHD14A ABI2 ABTB2 ACACB ACAD11 ACOT9 ACSL4 ACSM5 ACTA2 ACYP1 ADAP2 ADAR ADHFE1 ADK ADM ADPRS AFF1 AGAP6 AHCTF1 AIM2 AK3 AKAP13 AKIRIN2 AKTIP AMT ANKFY1 ANKRD22 ANXA5 AP3M2 APOBEC3F APOBEC3G APOL1 APOL2 APOL6 APPL2 ARHGAP23 ARHGAP25 ARHGAP27 ARSB ASCL2 ASPHD2 ASPRV1 ATF3 ATF5 ATG16L1 ATM ATOSA ATOX1 ATP1B3 ATP6V0E2 ATP8B2 B4GALT5 BATF2 BAZ1A BCKDHB BCL11B BCL2 BEND5 BIVM BMI1 BRCA2 BRI3BP BRPF3 BRSK1 BST2 C12orf57 C14orf93 C1GALT1 C1QB C2 C5 CA5B CACNA1A CACNA1E CALCOCO2 CALHM6 CAMK2G CARD16 CARS2 CASP5 CBX7 CBY1 CCDC102A CCDC14 CCL2 CCL8 CCR1 CD1C CD2 CD247 CD27 CD274 CD300A CD38 CD3D CD40LG CD68 CD74 CD96 CDC42EP2 CDKN1A CEACAM1 CEP44 CEP78 CERK CFAP206 CHRNB1 CIMAP1B CLEC2D CLYBL CMPK2 CMTR1 CNDP2 CNPY4 CPEB3 CREBZF CRTAP CRYGS CSRNP1 CTLA4 CTSK CTSZ CUL1 CXCL10 CXCL8 CXXC5 CYFIP2 DAPP1 DCAF8 DCUN1D3 DCUN1D4 DDX60 DDX60L DENND11 DENND1A DFFA DFFB DGKA DHRS9 DHX58 DIDO1 DIP2A DIP2B DISC1 DMAC1 DNAJC25 DNPH1 DPEP2 DPEP3 DRAP1 DTX3L DUS4L DUSP3 DUSP5 DYNC2I1 DYNLT1 EBP ECHDC2 EEF1A1 EEF2K EEIG1 EFNA1 EIF2AK2 EIF3L EIF4A2 EIF4B EIF4E3 EIF4G3 ELF1 ELF4 ELMO2 ELP2 ENOSF1 EPAS1 EPSTI1 ERN1 ESCO1 ESYT2 ETS1 ETV6 ETV7 EXOC3L1 EXT1 FAM111A FAR2 FBXO6 FCGR1A FCGR2B FCMR FCN1 FEZF2 FFAR2 FGD2 FGFBP2 FKBP15 FLVCR2 FNBP4 FOXC1 FRMD3 FYB1 GADD45B GALM GAS6 GBA1 GBA3 GBP1 GBP2 GBP3 GBP4 GBP5 GBP6 GCH1 GCSAM GGNBP2 GIMAP8 GLS GM2A GMCL1 GNB4 GNG2 GNPDA2 GNPTAB GNS GOLGA6B GOLGA8B GORASP1 GPBAR1 GPR183 GPR84 GPX7 GRAMD1B GRAMD1C GRB2 GRIN3A GRN GSDMD GTPBP1 GTPBP2 H2AC18 H2AC19 H2AC20 H2AJ H2AZ1 H2BC21 H3C4 H4C8 HACD3 HELQ HELZ2 HENMT1 HERC1 HERC5 HERC6 HES4 HESX1 HIF1A HINT3 HLA-A HLTF HMGB1 HNRNPLL HOPX HPSE HSH2D HSPA1B IDH2 IDO1 IER2 IFI16 IFI30 IFI35 IFI44 IFI44L IFI6 IFIH1 IFIT1 IFIT2 IFIT3 IFIT5 IFITM1 IFITM3 IFT56 IGF2BP3 IL1B IL1RN IL27 IL7R INPP5A IRF1 IRF2 IRF7 IRF9 IRS2 ISG15 ISG20 ITGA10 ITK ITM2A ITPK1 ITPRIP ITPRIPL2 KCND1 KDM3A KIAA0040 KIAA0319L KIAA1958 KIF22 KIF27 KIZ KLF12 KLF5 KLHDC2 KLHL3 KLRB1 KLRF1 KPNB1 KREMEN2 LACTB LAMP3 LAP3 LARP1B LCK LDHB LDLR LEF1 LGALS3BP LGALS8 LGALS9 LGALS9B LGTN LHFPL2 LILRB1 LILRB3 LILRB4 LMNB1 LMO2 LPIN2 LRRN3 LUC7L3 LY6E LY9 LYN LYRM1 LYSMD2 MACF1 MAD2L1BP MAFB MAL MAP3K4 MAP3K5 MASTL MATCAP1 MBNL2 MBTPS1 MDK MEF2A MEF2D MEFV METAP1 MICB MLKL MOAP1 MOB3C MOV10 MRPL44 MRPL45 MS4A4A MSL3 MSRB2 MST1 MT1A MT1E MT1G MT2A MTHFD2 MUC1 MVP MX1 MX2 MXD4 MYD88 MYOF N4BP1 NAA16 NADK NAE1 NAGK NAP1L1 NAPA NCF1 NCOA7 NELL2 NEMP1 NEXN NFIL3 NIT1 NKTR NME3 NOA1 NOD1 NOL11 NPC2 NPRL2 NR3C2 NSF NSMCE2 NSUN5 NT5C2 NT5C3A NTNG2 NUB1 NUCB1 OAS1 OAS2 OAS3 OASL OGFR OGT OR52K2 ORC5 ORMDL1 OSM OTOF P2RX7 P2RY14 P3H1 P4HTM PABPC1 PANK2 PARP10 PARP12 PARP14 PARP9 PASK PATL1 PBX4 PCM1 PCMTD2 PDCL3 PDE3B PECR PGM2L1 PHACTR2 PHF11 PHF14 PHF21A PIK3AP1 PIK3IP1 PITPNC1 PKIA PLAAT4 PLAC8 PLAUR PLEKHA1 PLEKHO1 PLSCR1 PLXDC2 PML PNPT1 POLR1E PPAT PPM1H PPM1K PPP1R2 PRAG1 PRKAG2 PRKCE PRKCH PRKCQ PRKD2 PRR11 PRRT3 PSG3 PSIP1 PSMB10 PSMB8 PSMB9 PSME1 PSME2 PSTPIP2 PTGDR PTK2B PTP4A1 PTPA PTPN22 PTPN4 PURB PVRIG PXYLP1 PYHIN1 RAB24 RAB8A RALB RALGAPA1 RANGAP1 RASGRP1 RASGRP3 RASSF1 RBBP4 RBCK1 RBM17 RBM23 RBM43 RBM4B RBMS2 RCAN3 RCN2 RERE RETREG1 RGL1 RHBDF2 RIGI RIN2 RIPK2 RIPK3 RMI2 RNF103 RNF114 RNF213 RNF216 RPA1 RPA2 RPAIN RPGR RPL13A RPL15 RPL17 RPL22 RPL4 RPL5 RPL6 RPS27 RPS27A RPS3A RPS6 RPSA RRBP1 RSAD2 RSPH9 RTP4 RUBCN RUNX2 S1PR1 SACS SAMD3 SAMD4A SAMD9 SAMD9L SAT1 SCARB2 SCIMP SCO2 SDHAF1 SEC24D SECTM1 SELL SEMA4C SEPTIN4 SERPINB1 SERPING1 SERTAD1 SESN1 SFI1 SGK1 SH2D1A SHFL SHISA5 SHISAL2A SIAH1 SIDT2 SIGLEC1 SIGLEC14 SIGLEC16 SKAP1 SLBP SLC12A2 SLC16A3 SLC25A28 SLC25A42 SLC26A11 SLC26A8 SLC27A3 SLC35E3 SLC4A7 SLC51A SLC6A12 SLC6A13 SLC7A6 SLC9D1 SMCO4 SMDT1 SNTB1 SOCS1 SOCS2 SOCS3 SOCS4 SORT1 SP100 SP110 SP140 SP140L SP4 SPATA12 SPATA13 SPATS2L SPOCK2 SPTLC2 SQOR SRBD1 SRGAP2 SRGAP2B ST3GAL2 ST3GAL5 STAT1 STAT2 STAT4 STIMATE STK24 STOM STOML1 STX11 STXBP5 TAF4 TANK TAP1 TAP2 TAPBP TASL TBC1D10C TBC1D26 TBC1D4 TCEA3 TCFL5 TCN2 TDRD7 TENT5A TFB2M TFEC THAP12 THEMIS THEMIS2 TICAM1 TIMM10 TLR7 TMEM123 TMEM131 TMEM140 TMEM204 TMEM229B TMEM243 TMEM245 TMEM268 TMEM62 TNFAIP6 TNFRSF25 TNFSF10 TNFSF13B TNK2 TNPO1 TOMM20 TOP1 TOP2B TOR1A TOR1B TP53INP1 TRABD2A TRAF3IP3 TRAFD1 TRANK1 TRIM14 TRIM21 TRIM22 TRIM26 TRIM38 TRIM5 TRIM56 TRIM6 TRMO TRMT13 TSEN54 TSR3 TSTD1 TTC13 TTC19 TTC21A TUBGCP5 TUT4 TXK TXNDC12 TYMP UBA7 UBE2G2 UBE2L6 UBN2 UBQLNL UNC93B1 USP18 USP25 VAMP5 VCF2 VPS9D1 WARS1 WDFY1 WDFY3 WDR12 WDR19 WSB2 XAF1 XRN1 YIPF1 ZAP70 ZBP1 ZBTB44 ZC3H3 ZC3HAV1 ZCCHC17 ZCCHC2 ZDHHC5 ZFP82 ZFYVE26 ZMYM2 ZMYND11 ZNF200 ZNF211 ZNF256 ZNF30 ZNF302 ZNF337 ZNF398 ZNF438 ZNF439 ZNF529 ZNF684 ZNF74 ZNF83 ZNF831 ZNF84 ZNFX1 ZNHIT6 ZZZ3

Column: mmc3.xlsx-Sheet1-Unnamed_107
Caption: Multimedia component 3
Genes (69): AIMP1 ANPEP ARL4C BPI C3AR1 CAMP CCR7 CD164 CD24 CD247 CD3E CD63 CD9 CEACAM8 CLC CLEC4E CLU CSF2RB DEFA1 DEFA4 FCGR3A FLOT2 FPR1 FRAT1 G3BP2 HP IER3 IL10RA IMPA2 IRF8 ITGA2B ITGA4 ITGAM ITK LCK LCN2 LEF1 LILRA2 LILRA3 LTA4H LTB4R LTF MNDA NCF1 NFIL3 NFKBIA PDGFC PGLYRP1 PIK3CB RAB13 RAB31 RAB32 RRAGD S100A12 S100A9 S100P SERPINA1 SH2B3 SLPI SNN ST6GAL1 STAT4 TAL1 TCIRG1 TIMP1 TIMP2 TLR2 VAMP3 ZYX

Column: mmc3.xlsx-Sheet1-Unnamed_118
Caption: Multimedia component 3
Genes (93): ACADL ACO1 AIM2 AK1 ALOX15 ARHGEF35 ATP6V1C2 BDH1 BEGAIN BMF BPIFA1 C4BPB CAT CCL5 CGA CSAG1 CXCL10 CXCL11 DDX60 EGFLAM ELF5 ERP27 FAM3B FRMD3 GAGE1 GAGE4 GAGE5 GAGE6 GBP1 GBP4 GBP5 GLS GSTT1 HERC6 HNRNPA1 HSH2D IFI27 IFI35 IFI44L IFIT2 IRF7 ISG20 KRT39 LAMP3 LDLRAD1 MAFA MMP12 MRPL20 MT3 MTURN MUC12 MX2 NEK4 NUAK1 OAS1 OAS2 OAS3 OASL OLR1 PARM1 PCDH19 PLA2G4E PMP22 RGS17 RPS23 RPSA RTP4 RUMY2 SAMD9 SAMD9L SCPEP1 SENP8 SERPINF2 SLC1A1 SLC25A11 SORD SP110 SRGN ST3GAL3 STAT1 STATH TNFSF13B TPD52L1 TRIM31 TSPAN8 TTR TUBA4B TXNDC12 TYMP UGT2B17 UGT2B7 WARS1 XAF1
